Gene lists read by software from the paper's tables and supplementary files (Rummagene). Names were converted to human gene symbols, whatever the organism studied; row order is not kept.

Genes (5): TOP3A, TOP3B, TOP1, TOP2B, TOP2A
Column: 13048_2016_Article_244.nxml--Topoisomerases
Caption: and the clinicopathological features for the EOC patients, such as grades, clinical stages, and TP5**3**  Correlation of topoisomerase isoenzymes with TP53 status of all EOC patientsTOP1TOP2ATOP2BTOP3ATOP3B

Paper: PMC4912764
